Paper: PMC5564600
Gene lists read by software from the paper's tables and supplementary files (Rummagene). Names were converted to human gene symbols, whatever the organism studied; row order is not kept.

Column: oncotarget-08-47725-s002.xlsx-Table_S1_Kinase_selectivity_dat-Kinase_target
Caption: The six PI3K/mTOR inhibitors were screened for selectivity against a panel of 442 kinases (**Supplementary Table 1**)
Genes (344): SIK2 MAP2K3 IRAK4 TYRO3 TXK CDKL3 SNRK RIOK3 CLK1 MARK1 ITK MAP2K2 TEC FYN TEK MAP2K7 KDR NEK11 TNK1 ULK3 AURKC PLK1 CAMKK1 STK32B LTK PKMYT1 ULK1 PRKG1 TRPM6 AURKB ACVR2A TSSK1B MATK GSK3B MAP4K4 FER IKBKE TLK1 EPHA6 CSNK1G3 CSNK2A2 SRPK2 CSNK1A1 PIK3CA STK17A DAPK2 IKBKB MAPK10 MAP3K5 CLK2 EPHB3 DCLK2 PLK4 CSK LRRK2 BTK STK16 PKN1 AKT3 MAK MAP3K6 PLK2 EPHB2 NEK6 TTK STK32A FGFR3 TNIK ROCK1 SRPK3 MET STK38L PRKCH CDC42BPB TAOK1 PIM2 ROCK2 IGF1R MAP3K11 NEK2 CDK9 DAPK1 MUSK NEK5 PAK2 PRKD2 RIPK2 FGFR4 TAOK2 VRK2 MST1 WEE2 LCK CHUK COQ8B DYRK1A PIM3 TGFBR2 FGFR1 MAPK1 TAOK3 CDK7 STK33 ERBB4 LYN CASK EPHB4 MAP4K5 TGFBR1 MAP2K4 MAPKAPK5 CSNK1E PHKG1 CSNK1A1L CAMK2A PIP4K2C WEE1 HIPK3 RIPK1 SGK3 CDKL5 GRK1 CDKL1 SYK NTRK2 PIP5K1A TESK1 PHKG2 NUAK1 HIPK1 PDPK1 FGR MAPK7 SIK3 GSK3A MAP3K13 DDR1 STK35 CAMKK2 MAP3K20 BMPR1B NTRK3 ULK2 MKNK1 DCLK3 CAMK2B CDKL2 PRKCQ STK32C MAPK8 SRC NEK3 RIPK4 CDC42BPG CDK16 DSTYK PKN2 LIMK2 CAMK1D PI4KB STK39 TLK2 EPHA3 AAK1 PIM1 CLK4 DMPK EGFR PAK4 ABL2 IRAK1 STK24 EPHB1 FGFR2 CSNK2A1 HCK MAPK15 ERBB2 PIK3C2G STK17B TNNI3K CAMK1 LATS2 AXL CDK18 CIT MAP3K2 LIMK1 NEK9 PRKX NTRK1 FRK BMP2K MAP3K15 CDK15 TIE1 MKNK2 MAP4K3 FLT1 STK10 MAP3K3 EIF2AK1 ACVR1 PAK1 NLK RIOK2 CDK11A KIT PRKD1 MAP2K1 MAPKAPK2 PLK3 GRK4 MAP3K1 FES INSRR STK36 TNK2 MARK2 PDGFRA EPHB6 CDK14 ACVRL1 EPHA1 LATS1 MYLK4 CDK8 MAP2K5 NEK4 INSR GAK SRPK1 PRKCD DAPK3 HUNK TBK1 PIP4K2B MTOR MYLK2 NEK7 CHEK1 AKT1 ACVR1B MELK MYLK PAK5 CDK17 PIK3C2B RAF1 PIK3CD STK26 SRMS RPS6KB1 MAP4K2 MAP4K1 AKT2 DYRK1B EPHA7 ROS1 BRSK1 BMPR1A DDR2 CAMK4 MAP3K4 CAMK1G HIPK2 GRK7 PRKCE MARK4 CSNK1G2 CLK3 EIF2AK2 ERN1 EPHA8 STK25 NEK1 CDK11B PRKCI MYO3B PIP5K1C DYRK2 CSNK1D RIOK1 PDGFRB MARK3 MYO3A CAMK2D MERTK IRAK3 EPHA2 PIK3CB CDK5 ACVR2B CILK1 SLK CDK3 STK3 EPHA5 BLK BRSK2 CDK2 RET MINK1 MAPK9 STK11 ANKK1 DCLK1 MAP3K9 NUAK2 MST1R HIPK4 AURKA PRKD3 MAP3K10 CSF1R PTK2 CDK13 OSR1 ZAP70 FLT3 CHEK2 CAMK2G PIK3CG PAK3 SBK1 PRKG2 CSNK1G1 EPHA4 MAP3K19 ALK MAP2K6 PTK6 BMPR2 MAPK3 PTK2B MAST1 BRAF CDC42BPA NIM1K BMX PAK6 COQ8A FLT4 ERBB3
